Paper: PMC8902307
Source: Rummagene, which extracts columns of genes from supplementary tables. Genes are given as human symbols even where the study used another organism, and not in the table's order.

Column: DataSheet2.CSV--Unnamed_0
Caption: Click here for additional data file
Genes (235): VSIR, TBC1D9, CD48, PI16, MAP4K1, IER2, IGFBP6, OBP2B, CLEC10A, DUSP1, C3, TRARG1, TNFRSF1B, CD79A, ATF3, GSTP1, JUNB, KRT5, RELB, S1PR4, S100A1, FABP4, PLA2G2A, KRT7, AKR7A3, EDN1, TYROBP, HRCT1, LRATD2, LTB, ZFP36, MMP7, NGFR, ACAP1, PLIN4, HLA-F, SIT1, CPB1, GADD45G, DUSP2, SELL, FXYD5, PSMB9, ADIPOQ, GZMB, CALHM6, CITED4, C7, CORO1A, RBP4, CHI3L2, NCF4, GZMA, CD52, KRT15, PIGR, TRIM29, WFDC2, EEF1A2, CIMAP1B, SAA2, C11orf96, SLC39A6, RGS1, ELN, CFD, SLPI, SPOCK2, EGR1, DCPH1, HLA-DOB, CEBPD, RAB11FIP1, G0S2, PLEKHF2, SOD3, IL27RA, CD2, CXCL13, HLA-DPB1, ABHD2, KRT17, CD74, RARRES2, CCN1, CD1C, FERMT3, CDH1, CALML5, TMC8, HLA-DRB5, FOXA1, CEACAM5, TNFRSF14, JUN, CCR7, SLC7A2, SPI1, RASAL3, CD7, HLA-A, PTX3, SOCS3, ARID5A, CCL2, GIMAP7, CTSW, GZMM, VTCN1, GPD1, KRT81, KRT14, S100B, CRYAB, CST7, CXCL14, CCL21, CHRDL1, ACKR1, RASD1, ANGPTL4, PLIN1, TMPRSS3, SELENOM, LSP1, MEOX1, MFAP4, IGLL5, FDCSP, CD37, SAA1, APOE, ITM2A, NR4A1, CIDEC, WAS, IL2RG, CHI3L1, HID1, PRELP, AFF3, HLA-B, HCLS1, CERS6, KCNJ3, C1R, RIMS4, KRT16, LAMB3, PGGHG, PIM1, CLDN5, SASH3, ADH1B, UBD, JCHAIN, LTF, ID4, KLK5, C1QA, RAC2, CD27, HLA-DQB1, DOK2, RUNX3, CXCR3, HCST, SOCS1, CXCL9, MS4A1, CYBA, CD5, GMFG, HAPLN3, STAC2, GZMK, NKG7, IL33, HLA-DQB2, ZBTB18, HSPB6, PLAAT4, KRT6B, ALPL, SFRP1, CPXM1, ITM2C, MUCL1, CD3D, KRT23, MSMB, LIMD2, TBC1D10C, SELP, TINAGL1, TYMP, FOS, TCF7L1, GYPC, DPT, PLAC9, SCD, SRGN, RARRES1, CD69, CD79B, NKAIN1, CX3CL1, GABRP, ARHGAP4, KLF2, IL32, CCL5, CD3E, DEPP1, PTGDS, LGALS2, CLTC, IDO1, PLA2G2D, PYDC1, CCL19, GPX3, PRF1, IL34, GPR183, PDZK1IP1, SHROOM1, SAA2-SAA4, FOSB, LCK, ESR1, HLA-DMA, HLA-DRB1, C1S

Column: DataSheet3.CSV--m
Caption: Click here for additional data file
Genes (780): SH3D19, SCN11A, CA4, STX11, DUSP1, CAVIN1, SPATA9, MCTP1, ALDH1A2, APBB1IP, CSRNP1, MRAP, P2RY14, IHO1, SLC1A7, CMA1, LYPLA1, CCDC3, TMEM68, BIRC5, F8, THSD7A, SACK1H, PLPP1, KDR, LMNB1, C8orf33, TMEM100, CEP112, LIPE, FOSB, DSCC1, VIT, RRS1, CNTNAP3B, ZNF250, CHMP4C, TONSL, PTGFR, DCUN1D3, PLXNA4, PHYHIP, GRINA, IL6, ZNF16, YWHAZ, GLYAT, ADGRD1, RBMS3, CCNB1, FYN, HSD11B1, AZIN1, CPED1, TRHDE, KANK2, CYP26B1, CRTAP, ANGPT4, VIP, KLF2, SACK1D, TAF2, PLCG2, PDE3B, CCDC152, APOLD1, ICAM2, KLHL3, GYPC, TMEM97, RHOXF1, TNNT3, MAP7D3, ACO1, JAM2, UBE2T, VEGFD, TMEM273, PI16, ENOPH1, PGAM5, ADGRF5, C6, C8orf76, MEOX1, STARD9, ESRP2, TNFRSF1B, FGF2, TLR4, SLC2A4, CD93, NAALAD2, EPCAM, SAA2, CAV1, GHR, IER2, SRPX, ZNF623, CPA1, PALMD, ANGPTL8, TNS1, DUSP22, INMT, MTFR1, LPL, PKHD1L1, FMO2, PTGER4, SELENOI, CLIC5, ADGRL4, KLF4, MYOC, EGR1, FAT4, AKR1C1, PLCL2, NMT2, PHLDB1, FAM13C, ZNF366, PCOLCE2, SCTR, TPX2, TNMD, GNAI1, PCNA, PYCR3, LDB2, SYN2, SOX7, GIMAP1, NKAPL, MICU3, MOCS1, SPTBN1, TACC1, RECK, TDRD10, IRX6, GPX3, ABCA9, NUSAP1, FOS, HGH1, GNG11, TMT1A, LRRC2, UBE2C, ERICH4, CFLAR, FERMT2, FXYD1, PKD2, KANK3, MTERF3, ARHGEF40, TFPI, MYOM1, PGAP4, CAVIN2, C1QTNF9, TYW2, NMB, CLEC1A, MTURN, STRBP, CHST7, CCDC178, ITM2A, HSPB6, ZFP36, TIMP4, CASQ2, LRRTM2, ABI3BP, E2F5, CORO2B, ACACB, AKR1C2, MTMR10, AKAP12, LEP, DERL1, ADIPOQ, FAM180B, SLC7A10, FHL1, PLIN4, FGFBP2, ANKDD1A, C19orf12, GYG2, RERGL, RAD21, TXNIP, NR3C1, SERPING1, FOXN3, MAL2, MYCT1, CYB5R3, PTH1R, SPX, PTK2, CETP, TBX15, PKDCC, ABCA10, CLDN5, GPR34, ACADL, LTBP4, CYC1, ANK2, FFAR3, ESRP1, KCTD12, PREX2, SAA1, HSD17B11, ANKRD29, GDF10, EGR3, ITSN1, NXNL1, NATD1, FHL5, SCRIB, CCDC69, CABP1, C8orf88, RAD54B, EDNRB, ATF3, TK2, ST6GALNAC3, GRHL2, BMX, MMRN2, LVRN, PRCD, PLPP3, AVPR2, PRRG3, MME, DOCK11, SLC19A3, NMUR1, CDCA5, GPAM, MRAS, LMOD1, RFTN1, C7, PAICS, CD34, AIFM2, NLRP1, ADH1B, KL, LYVE1, RAB25, GPD1, ITGA1, ATP1A2, KIAA0408, LGALS12, HSPB7, COX7A1, SLIT2, PLPP7, GLP2R, PPM1F, DCAF13, PCSK5, TSPAN7, CDC14B, DPT, DNASE1L3, NIPSNAP3B, PLIN1, ZEB1, CYGB, DENND2A, NR5A2, MT1M, INTS8, CFD, FAM91A1, NNAT, CKMT2, NPR1, LDLRAD2, MECOM, CCNE2, CDH23, PALM2AKAP2, ADRA1A, PGM5, EBF2, NSMCE2, SLC50A1, CFP, CES1, DBX2, IL16, HSPB2, ENPP2, ABCC9, ASPA, TNFRSF8, CDO1, MYOCD, PPP1R14A, AURKA, ANLN, TLN2, GYS2, SLC29A4, ITGB1BP1, ECM2, SLC5A4, CEP68, AGMO, ALDH1A1, CRHBP, PDE1B, CAT, SOCS3, LIMS2, ITIH5, MMP28, PCDH18, FABP4, ACVRL1, ARAP3, GNG2, TPO, TRIM61, EBF1, TOP2A, FNDC4, AQP1, PPP1R1A, MAP1LC3C, SCARA5, SCARF1, NRP1, IL33, GOLGA8M, GMFG, NDN, MMRN1, MTHFD2, CXCL2, GPBAR1, FOLR2, ANGPT1, ST6GALNAC6, FKBP4, TCN2, SH3KBP1, ZNF517, SELP, VWCE, LRP1, LHX6, PDE11A, SOD3, MEDAG, FAM162B, CCN1, ANGPTL1, PPP1R16B, PID1, TTC28, PDGFD, SGK2, MEOX2, ERG, COL25A1, VIM, PDE2A, EHD2, ELMOD3, TMEM220, PUF60, CEBPA, ABCA8, CPM, TMTC1, CCL16, GPIHBP1, LRRC8C, CCL14, ELOC, NTAQ1, TRARG1, NEK2, RFTN2, ALPK3, COMMD5, FLT4, TSLP, G0S2, ADCYAP1R1, HSD17B13, GIPC2, VWF, CYP2U1, TSHZ2, HSPA12B, PYGM, SCN4A, ANGPTL2, ECSCR, TNFAIP8, TNXB, FAM124B, ESR2, AQP7, EEPD1, LAMA4, ATAD2, KPNA2, KAT2B, FAM47E-STBD1, PTPRB, GPR146, VSTM4, S100B, SPINT2, GALNT15, GPR17, RUNX1T1, FAM149A, SLC52A2, PPP1R12B, CLEC4G, CLEC10A, MAD2L1, HCAR3, FAM110D, P2RY12, MFAP4, BANK1, FZD4, ZNF7, WSCD1, VSIR, AADAC, NUDCD1, SQLE, TYRO3, HSF1, KRTAP13-4, RECQL4, CKS2, TNS2, CYRIA, CCL23, IQSEC3, ARMC1, CCM2L, IL11RA, BCL6B, RACGAP1, HEPACAM, FLI1, HCAR2, EGFLAM, CD36, PM20D1, GPRASP1, LRRC70, TMEM37, C1QTNF7, TGFBR2, LEPR, LCAT, ZC3H3, KLHL33, CLEC14A, TAL1, ZEB2, HABP4, SORBS1, IRF4, USHBP1, RDH5, CD209, DIPK2B, KCNB1, STIP1, LCN6, S1PR1, RHPN1, KIF4A, ADCY4, CAV2, CD79B, ANXA1, SLC17A7, CIDEC, CENPE, MTBP, PCK1, CYRIB, RAPGEF3, KLF15, ADH1C, HBEGF, GIMAP8, FADS3, CCDC50, FFAR4, ABCA6, PDK4, HOXB3, EMC2, GIMAP7, COL6A6, MS4A4E, ADRB2, PAMR1, EBF3, ANTXR2, TACR1, SOX17, SAA2-SAA4, COPS5, ARHGAP24, TMEM88, SLC9A9, MAMDC2, XPNPEP2, ARHGAP39, ARHGAP6, SRSF1, GINS1, BUB1B, PLSCR4, GIMAP5, KLF9, ELANE, PPP1R15A, ABCD2, EPB42, HBB, RCC1, GRK5, PLCXD3, CHL1, GFUS, SLCO1C1, KIF11, FGF7, EGR2, DGAT2, CHRDL1, ISG20L2, CLEC3B, PFKFB1, PROS1, ARHGEF15, SPRY1, CDH13, MYH11, SHE, ACVR1C, SLIT3, SLC22A12, RETSAT, SYNPO, SLC22A3, DTX1, MMD, NRROS, KLHL4, STARD8, F10, TEK, CDH20, CDKN1C, MRGPRF, APOB, CLIC2, DLC1, PLAC9, KLHL29, GNAL, JUNB, NAALADL1, CFL2, TRAPPC9, UTS2B, SHARPIN, SYNE1, PYCR1, RBP4, LRRC14, ADAM33, SCN9A, CACHD1, MASP1, FAM228A, ADH1A, ROBO3, P2RX1, ESAM, LGI4, TMEM252, GSN, MCM4, BTNL9, RASA3, EMCN, LHCGR, TMEM132C, ADAMTS5, LRRN4CL, ABCB5, KNOP1, DMRT2, THEM6, MYZAP, CNRIP1, PPAT, ACSM5, CCT3, KCNIP2, KIF23, SIK2, IGF1, FRMD1, FLRT2, CASP10, ARHGAP20, LRATD2, AOC2, C11orf96, SCN4B, AVPR1A, EPAS1, SPRY2, GABRE, HLA-E, ZBTB16, RSPO3, CH25H, RAD51, AKR1C3, EIF2AK1, ANGPTL5, GIMAP4, TPD52, IGSF10, CDH5, RUNDC3B, MLXIPL, CLMP, DMGDH, ZCCHC24, DNAAF9, RHOJ, FREM1, TIE1, POLR2K, PEAR1, PDZD2, INKA2, BTG2, PDE7B, CHRAC1, HIF3A, ROBO4, IRAG2, LAMA2, SPARCL1, PRRT4, HBA2, DDR2, NCF4, NCAPG, NPR2, SLC16A7, DMD, KLB, PDE1A, FAM89A, LIFR, PHF20L1, RASGRP2, NOVA2, ATOH8, CAMK1, NOTCH4, MGLL, SHROOM4, CBX3, SEMA3G, LILRB5, KCNA2, C1QTNF1, TMEM140, ZFP41, GIMAP6, ZWINT, JUN, TWIST2, ANKRD53, SYNE3, CCNF, CDCA8, ITGA7, ADGRA2, MAB21L1, ZNF707, IGFBP6, RILP, LHFPL6, MAOA, TAMALIN, PPARG, MRPL13, NDUFAF6, NR4A1, MCAM, CCNA2, ZNF696, FBXL6, TCEAL7, SLC35A2, CIDEA, TLCD1, CCL13, ACKR1, C14orf180, AFAP1L1, BMP6, PLK1, BHMT2, CDK1, DEFB132, FAM13A, SLC35G2, CXCL12, FOXO1, MFNG, OLFML1, MGAT3, PECAM1, CENPF, KLHL31, MRC1, PTPRM, AOC3, SVEP1, DEPP1, GRK3, OGN, CD300LG, BIN1, NRN1, SYNPO2, ALDH2, ALDH1L1, HOXB2, PNPLA2, PRDM8, GAB3, GYPE, FAM107A, CELF2, THSD1
